Gene lists read by software from the paper's tables and supplementary files (Rummagene). Names were converted to human gene symbols, whatever the organism studied; row order is not kept.

Genes (19): EFNA4, E2F6, KIFBP, WDR6, AXIN2, YWHAZ, DEFA5, COA7, LYG1, TFF1, CELF5, NBL1, TTC5, HS2ST1, PCDHA6, RPP25, CBY3, RUNX3, FRS2
Column: pone.0152034.s011.docx-0-Gene_Promoter
Caption: Spearman correlation between the average methylation level (across probes) of gene promoters and gene bodies with the change in B-cell ELISPOT from Day 0 to Day 28.(DOCX)  Click here for additional data file

Genes (18): FKBP14, NEDD4, GPR4, MOB3B, HCRTR1, SLC32A1, ERVFRD-1, NCMAP, POM121C, CREM, SOX9, ACBD4, KIF18A, MS4A4A, GLYAT, ZNF804A, TMEM8B, PTGR2
Column: pone.0152034.s011.docx-0-Gene_Body

Genes (442): JOSD1, CACNA2D3, PDCD1LG2, XPO6, CIMAP1D, MLPH, TMEM106A, STT3A, VGLL2, OSCP1, LRP2, COL27A1, THBS1, CACNA1E, TTC33, CNTN1, SLC17A1, FYCO1, AGTRAP, SPCS3, ZDHHC17, PRDM13, SMARCA5, RGS20, M1AP, DIP2C, NEK2, ATG101, DMTN, HIC1, CARMIL1, HDAC4, RBM25, UNC93A, MAP2K3, KDM2A, MPV17L, GABRB2, OR52B4, TMEM223, INPP5A, TRIB1, SOX12, CHORDC1, CYB5D1, TSBP1, INPPL1, PPP1R9B, LGALS9, RPN1, MASP2, TBC1D12, HLA-DQB2, ZNF329, RCC1L, VPS50, ARL15, ACTL6B, BRPF3, CCDC43, BNIP3, JAGN1, MRPL3, NCMAP, PKD2L1, ZNF236, CUX2, KRAS, PARD3, C7orf57, TRIM47, ADAMTS2, MYO5B, GLRA1, HACD3, MYLIP, PTPRN2, ADAMTS17, CHRNA2, AGBL2, METTL22, NTN1, SMO, VWA3A, HLA-F, BUD13, KIF24, PAOX, ACBD7, HFE, SIRPD, ACADL, RASSF4, HP1BP3, ERI3, LIX1, SPTA1, MOB2, COX20, UTP23, DPYSL3, SLC34A1, VPS26C, FMO1, SSTR3, TSLIG3A, CHD1L, MFAP1, PELI1, SLFN5, SDHC, ATG10, ZNF486, POU3F3, TEX14, EDN1, TEAD1, TASP1, NFU1, POMC, PTCHD4, KXD1, PIMREG, DPPA5, PUS7, LOXHD1, FCRL6, SLC30A2, PLAGL1, NEU3, IGDCC4, RBM6, HOXA13, CCND1, SNX14, DNAJC18, LDB2, ANAPC7, PAQR4, HYAL2, PBX4, KCNAB3, LYPD5, ACY3, MRPL48, SESTD1, CDK13, FRMD4B, EPHA10, TBX18, RHPN1, PPP2CA, GNG13, SLC45A4, TMEM233, ANKRD24, REDIC1, KLF15, THSD4, UNC13A, COL4A2, SHANK1, NIPSNAP3B, PLXND1, NOTCH4, MAD1L1, ELP3, TYW2, CYP1A2, GABRD, RING1, KLRB1, CACNA1H, ONECUT2, EIF1, OR10V1, DLGAP2, ROBO3, RDH12, PAX9, GRK7, RASSF1, GLIPR1L1, MRPL22, ZFP30, TAS2R7, CXXC5, SHQ1, PTPN14, CWC22, KCNK3, TRIM11, ZIM2, PPP1CC, WWC2, WNT5A, SREBF2, CYP26B1, NUDCD3, SHANK2, MAPKBP1, TMEM229B, TRERF1, FUBP3, MUCL1, STX5, FZD7, ERCC2, IQGAP1, BCLAF1, DAB1, REXO2, TRAF6, ABHD3, ZNF727, FLOT1, FGF3, RWDD2B, RXRG, HS3ST2, HLA-B, ST18, ANKIB1, TRIM31, CNGA4, UTRN, VAMP4, HERC2, NBPF8, PIP5K1A, UBE2K, EVX2, CEP41, KIAA1958, CDC14A, NEK1, PFKFB3, CFAP91, LSAMP, FAM107A, MRPS31, HRG, PLCH2, SND1, ARHGAP29, TNRC6B, KLHL36, WDR36, NGB, PEX14, ATP8A2, COLGALT2, ZC3HC1, KCNB2, UBXN2B, MYO1F, OXR1, PPP4R3A, GPR88, ATP13A4, SERTAD1, KLF14, FHIT, GPR84, CRIM1, ATF4, RASA3, SERPINA12, ZNF260, SH3GLB1, ATXN10, CKAP2L, TBC1D20, GALNT18, ARL6, METTL21C, COX6A1, RPS14, CERKL, ADGRL3, CFAP206, CAMTA1, SLC6A5, SCNN1G, TTBK2, H1-3, FAM43A, AFAP1, TNXB, ANO1, FMNL2, GOLT1A, KL, DTD1, BRINP2, FUCA1, HS6ST3, CUTA, KIF20B, MTFR2, KCNK10, NPL, BMP5, RAB4A, ADAM23, EPS8L3, ZBTB47, PDGFRL, LCMT1, GM2A, PAX2, GAL3ST1, GATB, LRP8, TNNI3, COPS5, IL22, DHDDS, SORCS2, MYH8, JPH4, GNPDA2, MMP16, DGKI, ADARB2, XKR6, STYK1, EFNA3, UTP3, PBK, SHTN1, LEO1, FBXO38, ABCC5, SLC31A2, SLC22A2, SKIDA1, RRAGC, SFXN1, TIPE3, ZNF286A, CERK, TUBB, TCTN2, ROR2, KIF26B, DLGAP4, WBP2NL, FAM174A, PSMD12, PCDHB6, SLC23A1, ELFN1, CAMSAP3, STMP1, SMOC2, SLC5A9, INSL4, TTC32, MRPL52, PLEKHM2, DNAH7, LCN9, KCTD11, HOXA2, KDM3B, TCF7L2, STPG4, ATP11A, ZNF230, ANO4, MAST3, MSX1, HSPA1L, CALCB, SMARCA2, BHLHE40, HTR2A, MAML3, NCKAP5, CLASP1, MLEC, ZC3H3, ASAP2, HSPA12B, TSPAN5, GUSB, GUCY2D, SRSF1, KLHL40, PDXK, PRDM16, MACF1, GPX6, TECTA, KLF5, DRAM1, EHMT2, MRPS27, NCOR2, SLC5A4, COMP, STAG1, SLC15A5, IL12RB2, OPRPN, PRR23C, RGR, AASDH, FAM171B, TRIM15, PPIA, MARCKSL1, ABI1, ALPP, IFT54, SSU72, SKOR1, WDR26, ATF6B, PARM1, TDRD6, NTNG2, ARID5B, CHST5, SWSAP1, R3HDM2, DNAH2, ZNF710, COG7, CACNA1B, SMG9, TRAPPC8, SNX13, FSHR, SLC6A1, ADGRA1, NIN, IWS1, SREBF1, PIKFYVE, B3GNT3
Column: pone.0152034.s013.xlsx-HAI_linear_models_day0-Unnamed_7
Caption: regression models, showing the top results in Table 2 and the full list in **S7 Table**  Linear model results between HAI and methylation levels at multiple time points, for cis-acting CpGs.(XLSX)  Click here for additional data file

Genes (446): SLC35F1, CDC6, PRR23C, INSL3, NPAS3, MKX, HNRNPR, MACROD2, CFAP46, PRRC2A, MTDH, TXNDC15, INPP5A, SPACA1, CBFA2T2, STK33, UNC13A, FGGY, VPS41, RCN3, PCF11, IGFLR1, BCL11A, ZNF397, TBKBP1, CAMK2N1, ZFP37, COMP, ACAP1, BDP1, COPG1, ARCN1, TRIM2, CACNG1, ZNF551, NECAB1, PDE3B, HS3ST4, PRKAB1, YWHAG, IKBKB, ELP6, CAMSAP3, CNIH2, KBTBD8, FERD3L, MLEC, OR6C4, PPFIA3, HTT, DCTPP1, HPCA, ANKRD29, NEURL1, GCH1, SIX1, BAG2, PELI2, USP43, TBC1D24, DIP2C, SGK1, MTHFD1, ATP2A2, ROR2, HERC1, PDE9A, CACNA1H, SNX9, ADGRB1, TNKS, TENM4, RIMBP3, STEAP1B, TSBP1, DCTD, POLR1A, TF, LILRA4, NDUFS7, QTRT1, HPDL, ZNF599, CDS1, XKR8, PTTG1IP, CPQ, TUNAR, CCNF, GAB1, PPRC1, EEF2KMT, MTMR12, STOX2, TEX14, FAM43A, PRPF18, SNX14, PPM1G, DSC3, DNAH2, FCRLB, DCC, TWIST1, ESYT1, MLLT3, ANKRD34A, BPIFA2, VKORC1L1, HOXB4, RNF44, SREBF1, SLC35F3, AASDH, DHX16, ARFGAP1, PAQR4, MAP3K14, ZSCAN16, ALOX5, NOX3, KCNH8, SRGN, MRS2, MATN3, ADGRL3, GPR88, HLA-DQB2, UBL3, ZC3HC1, KLF14, SLC39A11, SPEG, RSBN1, ITPR2, ALKBH8, THBS4, FANCM, PTPN5, MLPH, FANCA, SOX4, ZNF311, RXFP3, RAB18, C18orf54, ABHD17C, IGF2R, SHFL, PNISR, SHC3, RESF1, NR2C1, TIMM9, INO80C, LIN28A, JAG2, CAND1, NBPF8, SMOC2, WNT10B, ARID1B, PRRT4, DPPA5, LMTK2, ZNF292, PCYOX1, MACROH2A2, KIF26B, MTMR4, VWA5A, ID1, CACNG4, GXYLT1, RCVRN, MT1X, SLITRK3, AKR1B1, TMEM168, KIF12, PFDN1, CYP11B2, MSS51, COPA, PLCH2, CR1, FBXO28, RPL27, SPSB1, RGS2, ZNF727, HERPUD2, PRC1, ADAM10, ALG6, CNPY1, RTKN2, SLFN5, MRPL44, CACNA2D3, KLF9, DNM1, GPAT4, APMAP, KLHL40, SIX3, RASL10B, JPH4, BNIP2, OGFR, CD2AP, RET, SLC23A1, ATP5PO, IRAK2, ST6GAL1, PTPRG, KRTAP4-1, BMPR2, CCDC9, LRRC71, PGLS, TGM2, SH3RF2, PCDHB8, LMOD3, CHD5, INSL4, SBSPON, RPIA, ITGA9, HOXA2, PCNX4, ATP6V0A1, SMG9, BTNL2, DDX59, ZNF823, TCHH, TUBGCP6, TOX, PRDM8, STAT5A, RTF2, HOXA13, NUTM1, SUGCT, RWDD2B, CATSPER3, ZNF234, B3GNT2, USP37, ZNF444, MTCL3, RBM6, RPL18A, TRIM11, WNT7B, ERC1, GARIN2, CMTM7, TXLNA, CEP192, RFC5, GGA2, RAB3A, PARD3, H1-4, NUP205, PIPOX, PAX1, TGOLN2, MRPS27, SMCO4, ADSS2, RGR, SLC30A2, UBR3, CPNE7, ETFB, MARS2, CDH18, SIK3, CYP2C19, CALCR, URM1, MIIP, CNOT4, PPP2R5A, EFNA5, PIAS3, ZNF480, RHEB, KMO, INPP5D, HSD17B1, NPHP1, ZMAT2, PCCA, ATP6V0E1, DMTN, SELP, TDRD12, PIK3R2, MAD1L1, TPRKB, SH3GLB1, SCRIB, METTL2A, MRPL1, LOXHD1, PLEKHB2, NKD1, SKOR1, HSF1, CD55, TBC1D12, MIB1, SKIDA1, ADARB2, GADL1, ERI1, DOCK7, ZNF575, ELFN1, TRIP10, USF2, TBC1D15, ZCCHC2, RTN4RL1, RFPL4B, PKN1, BPNT2, NEU1, GPR4, ASXL2, ZIM2, ALOX12B, GPA33, LDLRAD3, MOB2, KCTD11, ADAM11, HOXD9, GALNT9, MED10, CDKL1, CDK12, SOX5, DUSP1, SHISA6, MELK, TNXB, EOMES, CSRP2, PTPRN2, UFSP2, TOP2A, H2AC16, CHST5, CASKIN1, KIF13B, EEF1G, TOB2, BCL2, PTGDS, TSPAN31, THOC1, SPMAP2L, TRANK1, SFRP1, MPIG6B, MEX3A, OSBPL1A, NUP133, CSMD1, ZDHHC14, FBXL16, UNC79, TDRD6, ZNF230, ATP11A, RIOK2, HERC3, ZNF432, BCAM, PLEKHF1, FGF22, KPNA3, TMEM178B, WNK4, UBA52, C19orf53, BHLHE40, DPYD, NUMBL, ABHD3, TMEM14C, GAPVD1, GFM1, GUCA1B, PLEKHF2, B3GNT3, TNFRSF11A, TARDBP, CCDC57, FANCF, CBX8, PTP4A1, CDK13, FSTL5, SHISA3, SERPINB3, KIAA0232, NSFL1C, TMEM151A, RUNX2, CHCHD1, RAP2B, EFCC1, UNC93A, ATP6V0A2, GUF1, TAF4, USH1G, SLC6A19, KCNK10, STK10, SHISA7, MSANTD4, LMAN2L, USO1, APOBR, APBA1, NRXN3, DIAPH1, BTN3A3, IFI44, SERTAD1, SMARCA2, FOS, SNTG2, DPYSL3, ASXL1, SYF2, TLE2
Column: pone.0152034.s013.xlsx-HAI_linear_models_day3-Unnamed_7

Genes (478): ZC3HC1, DUSP1, SHTN1, IER2, CLK4, CALCB, NFATC2IP, RPA2, SERPINA12, PODXL, HAX1, GRK5, SRSF7, SLC25A46, SOBP, PLRG1, IFNAR2, RP1L1, COX6A1, SHANK2, TEX2, COG7, ZFP2, BMPR2, MTHFD1, SYT7, SNRPB, KDM3B, ETFB, HNF1B, KIAA1191, ALK, GALNT2, MAPK1, WSCD1, HLA-E, MAST3, MAP3K14, EDEM2, RTTN, PTGES3, KCTD11, ABHD3, DFFB, C20orf96, PGD, FUBP1, THSD4, GPR88, YWHAB, CASP8AP2, ENPP1, GOLGB1, MYT1L, AGA, HNMT, ZDHHC5, SATB1, ADAM23, EXOC6B, NAGS, EEF1G, RPL24, SLFN13, SUZ12, C1GALT1, IL17RD, MRPL1, PRR23C, AMBRA1, IFIT1, INPP4B, TDRD6, HLA-DQB2, UNC13A, NECAB1, DIP2B, ENPEP, PBX4, LIN28A, SPACA6, PNRC2, LALBA, LRPPRC, DLGAP4, CCDC102A, ABCF3, SPNS3, LRR1, PTMS, CNIH2, NCKAP5, ARHGAP23, ZC3H12C, EPX, ABCD2, SRSF6, TACR1, COPS5, ST14, RGR, PARP11, CEP68, ZNF133, PITPNM3, USH1G, CHCHD1, SRSF3, ARF4, MAD1L1, PPIE, DMTN, TBC1D15, METTL13, CCNDBP1, PYY, PLS1, PCF11, ACSF2, PDSS2, RGS2, CCDC62, NUFIP2, LYST, YY1, CHST11, MKNK2, ATL2, TANC1, GPR26, DNAJB1, NUP205, SRF, WNK4, ZNF350, PCGF2, DAAM1, TRIM15, HDAC4, PAIP2B, SEC11A, ATP6V1G1, BBX, INPP5B, FANCF, MSX1, RNF139, LMAN2, COL13A1, DHX9, ZNF575, HOXA2, CCDC184, MGA, DSCC1, ZNF827, ZNF613, SPRYD7, NCS1, CCNA2, DIP2C, NAA35, EBF2, HLA-B, ZFPM1, OXR1, KAT6A, SLC25A36, ZNF444, TIMMDC1, MOB2, PARD3, ST3GAL2, NR2C2AP, ADGRL3, NKX2-6, MTFR2, DRC5, ZBTB7A, HSPA13, RPAP3, DHCR7, SMU1, TUBGCP6, PAX1, SCAND1, GNAQ, CBFB, PAX2, NIPSNAP3B, TAF5, DTNBP1, MAP4, METTL22, KPNA3, CCT8, MED6, FRA10AC1, SART3, DRAXIN, ARHGAP44, CR1, C1orf53, RBM5, TBCD, RAB6B, ZFP57, TSLIG3A, CEP192, BET1, TTPAL, DACT2, FGF22, MOG, AP3B1, ZBTB2, LIN54, SDC2, TRIM26, DDX5, TYW2, ZNF527, PDCL, ZNF160, SDCCAG8, UNC93A, SPTB, TLE4, PLA2G4E, IL21R, SH3PXD2A, SHISA3, ZNF688, INPPL1, C6orf136, BPIFA2, SETD7, HMGCR, SALL4, SBK2, CCNT2, GBX1, TRIM45, ZNF766, SPG11, RRAGA, SIVA1, SCARF2, B3GNT3, KXD1, FAM110B, TUT4, MAP4K3, SRSF1, MBOAT2, MYORG, RINL, MS4A13, MAML3, KCNK10, SREBF1, ANKRD42, CACNA1H, NTN1, ZBTB9, PDGFRA, SYNGAP1, SKIDA1, RTN1, PDE6D, PKN2, TRIO, ING3, TENT5A, KANSL2, HS3ST1, RPL37, SELENOK, PRKCB, FADS3, ELL, PNISR, LTBP1, OSBPL7, GPHA2, FBXO3, RWDD2B, NBPF8, CD8A, GANAB, DAGLB, AKIRIN2, RNF213, HCN2, HELLS, NAV2, ALOX12B, ZNF845, SENP2, EVX2, ANXA7, FBXO27, KBTBD8, STK3, ZNF486, STEAP1B, SFRP1, KIF1A, PDRG1, CLASP1, SPARC, TPRG1L, RPTOR, ARMH4, PPRC1, PRKAB2, RASSF1, BRIP1, CXCL12, ADAP1, GRIN2B, CKAP2L, ADAT1, CTU1, COL21A1, MRI1, CNKSR3, DPF3, NPHS1, IWS1, RNF135, POLR2K, MDN1, MTMR4, KIF13A, GNPDA2, RSPH1, STT3A, KIAA1586, TOB2, GXYLT2, ATP1B2, MARK2, TGOLN2, TNKS, RAB11FIP4, GPX6, CHST5, CTNNBIP1, COX7A2L, VPS41, HACD3, PIGX, ARHGAP17, GNAI2, EIF2AK3, TIMM17A, TNRC18, ZNF215, ROR2, NUS1, VAV2, RPL38, NUDT8, MTO1, AASDH, MTCL3, FLOT1, KIF26B, F2R, ADPRHL1, TSEN15, ACTG1, AMZ2, IFT56, HSD17B12, QTRT1, GPRC5A, DGKH, CACNA1E, WNT3, ABCB4, IGF2BP1, NCR3LG1, ZNF727, L3MBTL3, PLEKHA1, SLC6A3, LCN9, TENM4, BPNT2, SLC23A1, BCL6, LOXHD1, SEC63, ZNF148, TLNRD1, TSBP1, ZMIZ1, DNAH2, RPL30, BAHCC1, PSMD4, RIOK2, UQCR11, UBLCP1, TMEM106A, GATAD2B, TMF1, PSMB7, TENT2, MCM10, PAQR6, ARPP19, GZMB, RPL5, MBOAT1, RNF8, EDN2, ADARB2, PAQR4, SS18, GRK6, SCAF11, RRM1, RASL10B, ARHGAP29, SLFN5, RPF1, PRRC2A, ZIM2, RBM39, NEK4, NUP85, PLEKHM1, CD38, FAM89A, ZNF441, JAML, FAT4, PAN3, CPNE7, TAS1R2, PCDHB8, CELSR1, NDRG1, SLC6A13, APPBP2, PPP1R2, CDC14A, CDKL2, TRA2A, SAP18, PTPRN2, SNX29, PNN, ARID5B, JCAD, CCDC88A, PCYT1A, TNFRSF1A, COL4A2, DSC3, ACSF3, RCVRN, UVRAG, BCAS2, GRK2, RSU1, BAG2, CFAP69, TMEM167B, TALDO1, TERF2, RERE, C1orf21, ZNF230, FBXO46
Column: pone.0152034.s013.xlsx-HAI_linear_models_day28-Unnamed_7

Genes (467): CD47, SLC38A3, CD36, PGAP4, ZNF69, ARHGAP17, ZNF407, MDGA1, PAIP2B, STMN2, SYT5, KCNB1, TBCD, CNIH2, NUDCD3, FAT4, CNKSR3, KCNT1, UPK1B, ZNF555, TCF12, SHISA8, ZNF274, ITGB5, CCNA2, AKAP9, CADM2, CTTNBP2, PDE11A, PLS1, AHRR, NANOS2, RPL22L1, KLF16, VPS37C, ZNF232, PTPRS, ERCC2, LRP8, PCDHB14, GAL, BICD1, NPL, SLC9A3, MARCKS, MAP2K3, MKNK2, HLA-F, ZIM2, H2BC5, TSBP1, FBXO27, PTK6, PLA2G4E, SLC12A1, ADAMTS17, SETD9, KLRB1, DPYSL4, SENP2, KIAA1958, PCMTD2, ASCL2, CNTNAP3B, USP33, TUT4, MOG, NLRP14, PTPRN2, CAPS2, KANK3, HTRA4, HSBP1, SCRIB, GNAI2, ACADL, FERD3L, TTPAL, SRSF12, TRIO, PAFAH2, TNP1, PPP4R3A, DCPS, LYST, CACNA1H, RAET1G, GET4, UNC93B1, SLC6A19, CWC22, FOXI2, TMEM233, MAP3K8, COL11A2, SMOC2, RBFOX3, MYO1F, HCRTR2, TLX1, IWS1, PCDHB6, CYRIA, NAV1, SLC31A2, OPCML, CUX2, SMOC1, ROBO3, TRIM31, GPR25, ESYT2, LAMA4, SGF29, ADAM10, NCK2, FXR1, HS3ST3B1, PCYOX1, BRINP2, JAKMIP3, DRC5, USP42, IRX6, PTPRM, NFIA, MS4A13, TRPC6, KATNAL2, NRG2, AIM2, LRMDA, ADARB2, RTKN2, KAT7, OXTR, FBLN7, SMAD9, ACKR3, RPSA2, FOXP4, CD177, SUPT20H, VSNL1, IFI16, GUSB, IER5, KIAA1586, CHSY1, LCMT1, PDRG1, CDKAL1, SNAP23, RELA, LRRC59, NECTIN4, ESRRG, NUP153, CRHBP, CCDC15, INSL6, LALBA, PDLIM3, DIP2C, DAD1, SCNN1G, CYP2A13, COL1A1, PRCC, SLIT3, LMTK3, C2CD3, MICB, TTC23, JUP, KRT37, SLC30A3, ADGRA1, ZNF224, TCTN2, BCLAF1, ENTREP1, TSTD1, NEUROD1, LDHD, LYG1, CPXM2, VPS26C, PLXDC1, IBSP, SIVA1, C16orf82, TTC17, VIPR2, GDAP1, VWA7, SHANK1, CAV3, CHKA, NBPF8, ZNF160, GABBR1, RABEP2, NPFFR1, WBP2NL, PRDX3, ETNK2, FABP1, RAI1, VPS52, CUL7, FASLG, GXYLT2, KITLG, DACT2, LRRC1, ID4, TAF1B, EMB, GALNT9, DUSP19, FGF22, NGB, GATA6, EPHB1, IGLON5, KCNN2, CPT1C, ALPL, PGP, L3MBTL2, COL27A1, CEND1, GLIPR1L2, NFKBID, TAF5, PITX2, MYOM2, NTNG2, ATAD3B, LRRC14B, PYGO1, HAPLN1, PRMT2IP, DIAPH1, SLC6A13, MAD1L1, CHST9, CNGA3, ADCY8, ARMH4, CPLX1, CHP2, PLEKHM2, LRRC66, TRIB1, UNC5D, RP9, SLC2A14, CCND1, METTL24, NPY, TMEM9, ACAT2, UGT2B17, SPON1, GATB, CADPS2, BMPER, POLR3A, NWD1, DHDDS, CFB, TSLIG3B, MMEL1, LTBP1, NCEH1, AMBP, SDHC, WARS2, MUC6, FBLL1, ELOVL5, NKX6-2, FIZ1, KCNQ1, METTL5, SPOCD1, SPRYD7, NOX3, INTS1, GRID2, ZNF311, ZNF107, CLCN7, ARIH2, GAS2, ZNF215, OR52B4, S100A12, PCF11, ANO4, GFRA3, KLHL20, PPP1CC, CDH12, XXYLT1, NAPRT, LYPD5, CTXN2, PARP4, SCAND1, ELOF1, TSPAN31, ZNF836, SLC38A4, AK8, WNK4, PSMA8, SORL1, HNRNPU, CAMLG, MPP7, ZNF677, S100A10, CRACDL, TFIP11, MAP4, BCAS2, SRRM2, NME6, LRRC69, AKAP8, EFNA2, TERF2, FAM107A, NDUFA13, DIP2B, MDC1, WDR64, ADGRB3, GABBR2, KLK5, ADCY2, SESTD1, SPACA6, SLC6A17, SAP30, CSNK1D, TMEM223, KIAA1217, ZNF418, OR7A17, IGSF22, KL, ZBTB47, MECR, PKIA, SAMD11, AGPAT2, CSMD2, PKD1L2, AMN1, HSD17B2, IGDCC4, KXD1, NEUROG1, DAGLB, RALGAPA2, LAPTM4A, UGT8, EYA4, GRIK3, GPR83, SDC4, SLC36A2, AGA, TIAM1, VGLL2, SKAP1, B3GAT2, HSPA1B, ASAP2, DHX58, PRIMA1, TRADD, SNX14, SLC24A3, UNC45A, GNPDA2, ALX1, STK32A, FAM193B, SIGLEC15, GGT7, ENO4, CYP26B1, ATP8A2, MAP1B, FAM228A, SERTM1, RND1, DCSTAMP, EBF3, ZNF827, FAM110C, RAB3C, FGF14, METTL27, PCK1, WDR86, TSPAN5, AHNAK, SAXO5, KREMEN2, SPRY2, KCNS1, FYN, XKR6, PRMT8, CA5A, ALX4, ZNF251, SRGAP1, KIF4B, DLGAP2, PPP1R9B, ERBB4, BAIAP2L2, TBR1, CLEC14A, IRF6, RAPGEF6, CDKN1C, RFTN1, SLC45A4, PDE4DIP, DPY30, PIMREG, KCNK2, RALA, HSD17B14, SORBS2, CTNNA2, PAX5, CTR9, CCL20, MAPK15, UBB, MTHFD1, OR2T1, SRBD1, IFI27, HOXB3, RASGEF1C, HNMT, ATMIN, IFITM1, SKOR1, TNR, CTNNBIP1, SDK1, ZNF236, KHDRBS2, CRISP2, ZNF284, DPF3
Column: pone.0152034.s013.xlsx-HAI_linear_models_day28-day0-Unnamed_7

Genes (10): PDE4DIP, THSD4, CITED2, ZBTB20, PAX9, SLC6A1, MYLIP, HLA-B, ATF7, MUCL1
Column: pone.0152034.s008.docx-0-Gene
Caption: (responder or non/low responder), using logistic regression models. The top CpGs are shown in **S2 Table**  Influenza HAI logistic models utilizing Day 0 methylation.(DOCX)  Click here for additional data file

Genes (14): GNAS, GYS2, XKR5, BMP5, NOAZFP, ARHGDIB, GCNT2, COP1, HSD17B7, IL22, NEU3, MIEN1, NPL, OLFML2B
Column: pone.0152034.s009.docx-0-Gene_Promoter
Caption: promoter and quantified their association with humoral immune outcomes (strongest associations are shown in **S3 Table**)  Spearman correlation between the average baseline methylation level (across probes) of gene promoters and gene bodies with influenza HAI.(DOCX)  Click here for additional data file

Genes (16): CYSTM1, AGBL2, ATXN10, GAS2, NANP, PGM3, E2F7, MSX1, HERC2, ATP2A3, BAMBI, GCNT2, SHE, BTRC, SLC9C1, FLT4
Column: pone.0152034.s009.docx-0-Gene_Body

Genes (12): DLGAP2, ELMOD1, PIEZO1, LIFR, HDAC4, SGMS1, KLK5, GUCA1B, TMEM8B, ANKRD30B, KRT7, AURKC
Column: pone.0152034.s010.docx-0-Gene
Caption: analysis strategy for B-cell ELISPOT outcomes. The most significant per-CpG results are shown in **S4 Table**  B-cell ELISPOT response linear regression models.(DOCX)  Click here for additional data file

Paper: PMC4816338
